Paper: PMC5762683 (part 2 of 3)
Source: Rummagene, which extracts columns of genes from supplementary tables. Genes are given as human symbols even where the study used another organism, and not in the table's order.

Column: 41598_2017_18480_MOESM3_ESM.xlsx-DEGs_Identified-Unnamed_9
Caption: cut-off of FDR = 0.1. Details of the DEGs can be found in Table **S2**  Table S2
Genes (1931): YIPF2, BCLAF1, DRC4, ABL2, CDC5L, RPL10, CLDN23, KIF26A, FAM43A, TMEM94, NPRL3, FBN2, CCDC6, LLGL1, DUS1L, STAT6, HOOK2, MEPCE, CDC42EP1, PCED1A, ACTR1A, C14orf93, PLEKHM2, RYR2, SPATA20, HYI, CYP2W1, ZNF335, KCNB2, CST3, MLLT6, WFS1, RNF215, HYAL2, NINJ1, KDM6A, RIF1, NKPD1, RNF187, DOP1A, NAT9, CCAR2, PRKAR1B, ABCA3, FZR1, CD81, CCNH, POLR2L, AKAP8L, P3H2, ATP6V0B, SLC12A7, ALYREF, TDG, SUPT16H, NOC3L, ZNF614, MICAL1, PGLS, CALML3, VAV2, ASAP1, HMGA1, SPAG7, RAB11FIP3, SGSM2, SLC2A1, SRF, DXO, C12orf57, SACK1G, NAPA, RAB30, BMP7, UCKL1, MCTP2, BCAT2, SIPA1L1, PTPRN2, LSM7, ABCA12, GNAI2, SPRYD3, MIOS, PRPF40B, HSD11B1L, RNF121, HCFC1R1, DPP9, PFKFB3, PPP1R35, AGAP3, RHOC, GRHPR, DEF6, ITGA3, C1orf35, SPINT1, FSCN1, RAB1B, TRIM47, COL18A1, GSTZ1, PAQR7, CHLSN, EDF1, PRICKLE3, ZNF100, CNNM4, ZNF213, TELO2, TFRC, CCDC137, SNX8, HDAC6, POLD4, MPND, LIMK1, CCS, ZKSCAN2, CSRNP1, DCXR, LMNB2, PNPLA2, MPP1, GLYCTK, CAPG, SCAMP3, JMJD6, PPP1R9B, RAB35, PRKCI, SENP1, SNN, MAP1S, NR1H2, NDUFS7, ADGRG6, C1orf226, TMEM63B, ACAP3, BST1, RPS15, AP3B1, KANSL1L, DAGLA, IKZF2, OSGIN1, HDAC7, ABCA2, RTL8C, SBNO2, CDC25B, SLC5A3, USP47, MOSPD2, SULT1B1, ZMYM4, MSLN, MGMT, RRP1, SLC39A13, CCDC102A, TECPR1, DBP, CCDC24, WWC2, GPRC5B, RPS16, SCRIB, DPP8, NFKBID, MRPL20, SLC2A5, CLU, TBC1D12, GSK3A, MOB2, LMAN2L, HIP1R, KIF2A, FSTL3, CDC37, XAB2, GMPPA, UBR2, EXTL3, VPS50, SUV39H1, AFG2A, CASKIN2, PCDH19, RIMOC1, TRIP6, ZSCAN18, ASCC3, ARFGAP2, NTHL1, PWWP2B, KMT5C, ZNF513, GFER, FDXR, TJP3, DNAJA3, LLGL2, SLITRK6, PPP1R14B, LMF2, EDA, DLG5, B4GALT7, LIG1, BRMS1, TCEA2, LTV1, CCDC92, NFE2L1, TKFC, AGPAT1, RAD18, RUVBL2, CLMB, DYNC2I2, KDM8, DDX10, DICER1, USF2, COL4A6, NUFIP2, ERCC1, PTK7, TBKBP1, SWI5, IDE, CHPF, TMC6, ZNF408, CRTC2, GAMT, PLEKHN1, EME2, TSPOAP1, MVP, TRMT1, ZNF175, E2F2, TAFA2, GOLGA4, PRSS8, SLC25A39, JAG2, TSLIG3C, RIOK3, SH2B1, SIX5, COQ4, LEO1, FKRP, FIGNL1, TMEM161A, ADGRG7, RHOV, HES5, ARHGEF19, PCNX4, ZC3H7A, GHDC, AVL9, ATP6V1B2, UBXN6, ACO2, AAMDC, DNM2, SPPL2B, INKA1, SECISBP2L, THRA, ZNF653, LRRC14, PDZD8, GPAA1, POLR2E, POR, COQ8B, PHLDB1, MRPL55, GPX1, ZNF362, SYNGR2, FBXL15, TAFAZZIN, SACK1F, SRPK2, SAMD8, ZNF780A, OGFR, OGDHL, FAM89B, TBC1D13, TYSND1, FBLN1, EVPL, PLD2, SH3GLB2, ST14, TSKU, TOR2A, ELOF1, TRAP1, METTL26, R3HDM4, ARHGEF12, SOX12, CPTP, C11orf68, CFLAR, TAF6, CD99L2, ATAD3B, TUBGCP2, IGF2BP3, KLHL17, LRRK2, NSD1, SLC48A1, REEP6, PTK6, SLC12A9, TRPV4, EHMT2, PSKH1, ITPKC, TNFSF12, SLC52A2, POFUT2, ERBB4, ARL4D, GNA11, ZNF428, CAMSAP2, LRP5, AGPAT2, GJB3, TMEM134, ZNF710, MAP3K11, TRIP12, ARHGAP27, B3GALT4, ZNF865, MIGA2, ASCL2, GMIP, VARS2, CSNK1D, SERPINB5, HDAC11, SNX13, FBXO27, ESS2, ISG15, DHRS1, RTN4R, HAGH, TBC1D16, CTBP1, ZNF431, CPSF1, SLC25A6, SH3GL1, TBX6, WNT5B, RNFT1, SEMA4B, KIAA2013, KLF3, SCAMP2, PHRF1, RARG, DMXL2, OBSL1, LYPLA2, NAPRT, DUSP7, STK17B, CDK16, PDS5B, PMM1, CPD, UBAC1, SERPINH1, NCOA3, CLTB, RSPH1, ZFYVE27, NUDT1, VPS51, EFS, AHDC1, SZRD1, ADAP1, LRFN4, LGALS9B, BOK, U2AF2, TGS1, TMED1, KRT78, CSTPP1, GNB2, CEP170B, CLIP1, MANBAL, MOGS, MSANTD2, LIN7B, FOXRED1, STIM2, SELENOM, TMOD3, SQSTM1, PDZK1, SREBF1, SLC2A4RG, TASOR, SDC3, BAIAP2, LMAN2, ZNF598, TRIP10, NUDT14, QRFP, SLC26A6, MDFIC, GAB1, B3GAT3, SDF4, NEDD1, LSM10, TLE5, PTPN13, MZT2A, ARAP2, ZNF414, VIPR1, ACSF2, GTF2IRD1, DGLUCY, PPP1R37, ZER1, CLPTM1, MAFK, FBXO44, NCOR2, RPL28, ZDHHC1, TRMT2A, CCHCR1, RPLP2, PPM1M, HNRNPL, BSPRY, ATP11B, CAPNS1, SHARPIN, VEGFB, ARSA, EPS8L2, SELENOO, FHIP2B, C2CD5, NPLOC4, SETBP1, COX8A, IFI27L1, RRP9, YIF1B, ERCC6L, GPRIN2, RPS6KA4, FAU, C1RL, HELZ2, EFNB1, ARL2, DMTN, NGFR, TMCO4, FBXW4, AAMP, ALDH16A1, ID3, AKAP9, ABCD1, SLK, MFSD2A, TET2, CEBPA, MCRS1, EEF1D, PRRC1, TRAPPC6A, CALCOCO1, QTRT1, DUS3L, IL22RA1, MICALL2, GPATCH3, INSYN1, NOC2L, BCR, NUDT8, PMVK, VMAC, DHX58, AXIN1, GPER1, PKP3, GTPBP6, ZBED6, MOB3A, DDX46, CAVIN1, CAMK4, FZD1, MAP2K7, MYL6B, POMT1, TAPBPL, RHPN1, STXBP2, TBC1D17, LPIN3, PHF7, MAP3K6, CNNM3, COL25A1, ABHD17A, PRKCZ, SART1, ACOX2, PTPRC, TRADD, TIGD5, ZNF358, DDRGK1, ZNF385A, PTPRS, USH1G, CPOX, PANK4, ZBTB22, FAM53B, B4GALNT3, SPATA2, DNAL4, OSBPL3, DALRD3, SPIRE2, FAM171A1, MAP4K5, WRAP53, HS3ST6, PLPPR2, UBTD1, CCND2, CDIPT, PRSS36, MROH1, PLBD2, WDR45, FUZ, AGBL5, PLEKHG5, CBR4, GRINA, CBX7, PPCDC, BRCA1, PLA2G4F, H2AC21, NADSYN1, MAPK11, HECTD1, TRABD, DNAJC13, PLA2G15, CYB5R3, NICN1, DDAH2, AURKAIP1, PGGT1B, DHRS3, EPHX1, PDK2, MARCHF2, ARRDC1, AFAP1L2, MAN2C1, RARA, SERPINB13, RTKN, FCHSD1, CNKSR1, REX1BD, MRPS30, PRMT2IP, LMBR1, PLCD1, NAA38, GPR137, PRKD2, PLCB3, RELA, FRK, APOBEC3B, PTK2B, PRKCSH, NUDT16L1, CYP2S1, PPARD, FES, AQR, DGAT1, DVL2, GET3, DHPS, SRRT, PLXNB1, SLC35A4, CAPRIN1, POLD2, GPKOW, CIZ1, PLXNA1, EVI5L, CCDC22, XYLT2, NPDC1, LIG4, PPP5C, LDB1, FARSA, OTUD6B, TEAD3, OSBPL5, LETM1, SLC35A3, H6PD, DLX3, CBX2, GAS6, DNAJC17, PPP4C, ADISSP, EVA1C, MGAT4B, TGM1, GJB5, SH3BP1, SNAPC2, SHANK3, PLS1, NEURL4, DPM3, CRY1, SEC24A, EVL, ARHGEF10L, ZNF638, SYTL1, HDIP1, ABLIM2, DDX21, CLCN2, VPS9D1, BOC, ZBTB17, FPGS, EPHX2, PISD, DGKQ, CBY1, XPO1, TUFM, SCAP, GPR108, MORC3, CCDC12, EFNA1, NOTCH1, VIRMA, GRIA4, TMC4, STAG1, ZC3H7B, ZNF345, FAM135A, GPC1, METTL25B, NDUFA3, AP1B1, MICOS13, RNASET2, FAT3, CLUH, QRICH2, POF1B, CCM2, SIRT7, FBXL19, RGS12, HSPA1A, NEK8, PUF60, EIF3G, KAT5, FBXW5, PSMB10, IMPDH1, ZBTB45, CDKAL1, EEA1, FOXK2, LRPAP1, BCAM, BTBD2, MUS81, RAPGEF5, PYM1, RPL35, RNF31, DMWD, NUMA1, SLC61A1, PPP6R2, RAD23A, CCNQ, PPIF, DMAC2, PRPF31, ZYX, CORO7, INTS11, MAP4K2, TAB3, CYC1, RAB11FIP4, ABHD6, CLCN7, FAM181B, ELF1, D2HGDH, JUNB, ZMYND19, UNC45A, GTF2F1, PARP10, PTGS2, MAN2A1, MMP14, NR1H3, TRAFD1, ST6GALNAC4, PEX6, ZNF219, HMG20B, PLLP, ARFGAP1, MAP3K14, SAMD3, METTL27, SOS2, ZNF222, CC2D1A, RASAL2, IP6K2, CDC42BPG, GTPBP1, KRABD3, SERF2, TMEM120A, PHF20L1, ACADSB, LRRN2, RBM23, TFPT, ACTR2, AP1G1, THEM6, FLYWCH1, TANGO2, STARD3, SLC35C1, CEP162, ERGIC2, SLC25A11, ZFYVE16, PTEN, MAD2L2, MYSM1, RUSF1, TENT5B, ZFAND2B, ASPSCR1, GMPPB, HDAC5, TRA2B, RBM38, TRAF7, FAAP100, EPHA1, ETV4, RBM42, KAT8, LZTS2, PLXNB3, FBXO6, RABEP2, CFAP69, ABCB8, BLOC1S6, ITPR2, LRRC8A, GRK6, MRPS18B, SLC27A1, ANAPC2, TMEM259, SLC25A42, CTDSP1, LCAT, VPS28, FURIN, MON1A, TIMM13, UBALD1, AKT1S1, LMF1, CAMKK1, ECPAS, ORC4, FASTKD4, NSMCE3, H1-4, AUP1, BAX, MARK1, CRELD1, UQCRC1, PGAP3, EIF3K, ETS1, PITPNM1, SLC6A14, MAU2, GCDH, TMEM184A, NTMT1, MPZL3, NUBP2, NMRAL1, HSPA4, KIAA0513, VGLL3, SLMAP, HDAC2, PKD1, CCDC186, TRIOBP, IFI35, TOMM70, PICK1, DOLPP1, GPD2, EPM2AIP1, ZFP64, GIT1, ENDOV, ZNF384, PFKL, TMEM222, TMEM184B, ABHD8, MIA3, P2RY1, ETNK2, TRIM44, GPR153, MAFG, DCPS, CDIP1, RPS5, IDH3G, EPRS1, HSPH1, GALE, LMNTD2, BHLHE40, MED15, MRPS2, AP4E1, FIBP, CYTH2, IFRD2, CENPC, DTX3, RFNG, ZBTB7B, CAMSAP3, CDK9, ESPN, AKT1, RPS19BP1, SUGT1, IER5L, QPCTL, ASTN2, DDX18, CTU2, ALKBH7, LAMA5, FCGRT, HERC4, XKR4, BRI3, DSE, OTUB1, LPIN2, SLC8B1, SMARCAD1, ZNF76, TRPV6, SCARA3, HEATR5A, THAP7, BSG, TSPAN9, WDR1, TPP2, AASDH, PCBP4, FBXO31, ARHGAP31, TTC7A, STXBP5, SPTBN2, DHX57, NAB2, DPP7, HOOK1, EXOSC4, FAM234A, RHOT2, STK11IP, SOX15, AFF4, FBXO2, EPHB3, SRM, ECSIT, PTPN11, HNRNPU, MRPL2, SH3GLB1, OTOP2, PUS1, ERBB2, CHID1, FTL, TMEM135, G6PD, CISH, ZFX, MED16, PRADC1, FASTK, TBC1D9B, NKIRAS2, SUN2, INTS1, TENT5A, CSNK1G2, PQBP1, LY6K, RASGRF1, WDR11, KLHL21, RHBDF2, CHST3, AKT2, SOCS6, STAT5A, PYCR3, AKNA, TSPAN15, GIPC1, CARS2, CNN2, MIIP, TPRG1L, SHC1, MLPH, TKT, ZNF574, RPLP1, ELP5, NISCH, CNOT12, HEXIM2, MAF1, NDUFV1, ZNF324B, NUPR1, PTP4A1, CHMP1A, GRIPAP1, CTR9, ZFYVE19, RXRB, ELL, SLC7A5, IPO13, NBN, MRC2, CACNG4, PGAP6, AP1M2, GMPR, TSPAN17, RAP1GAP, STX4, BRCA2, PLCD3, GALNT7, NCS1, USP38, NAA25, NELFA, TOMM40, BBLN, ZNF768, SCAMP4, LPAR2, JDP2, SLC68A1, SMC3, SCARA5, SEMA3F, PCIF1, DDX54, PPP1R12C, RPL36, SSU72, ATP2B1, STK40, ARHGAP23, EYA3, RAB17, PSMG3, GOLGB1, NUP133, BRF1, CFAP410, ZBTB7C, EML2, KIF22, CPSF4, KLF8, POMGNT1, ZNF283, PTPRZ1, SPOUT1, RIC8A, C19orf53, APRT, ZNF687, SFN, MRTFA, RGL2, RNF126, MOSPD3, TMEM51, CARHSP1, JMJD8, HYCC2, EPS8L1, STRN4, PLD3, C15orf62, LATS1, CSK, ARHGEF17, ZNHIT6, RPL8, EPHB4, BORCS6, RNF40, REXO1, HSPA4L, IARS1, DNAJC4, CARD19, DDX56, ULK3, SPINDOC, FAM219A, DBN1, RHOBTB2, MYG1, TIMP1, C1orf159, NRG2, TNKS2, RHOG, MSN, TMTC3, PPP4R3A, MBD3, PNPLA7, TAF6L, CTSD, DENND6B, SSH3, IPO7, CTSF, NOAZFP, RFXANK, SLC39A6, PALM, PLAU, SPSB2, ANKRD26, CPLANE2, GNA15, HPCAL1, NAA10, MRPL4, CD2BP2, RPUSD1, RNPEPL1, SMIM29, RALGPS2, MTMR10, GCAT, GGA1, DTX2, TARS2, RHBDF1, TLE6, GAS2L1, STK4, NCBP1, USO1, USP8, DNAJB2, C2CD2L, DDR1, COG5, ZDHHC18, GDPD2, MROH6, PIK3IP1, CCDC85B, UBE2S, NFATC4, CCAR1, POLM, NAA15, JUP, NT5DC2, PPIP5K2, PAWR, RGMA, SNRNP70, LGR6, REPS2, RABGAP1L, PIK3C3, RCCD1, BAZ1A, STK11, MT1X, USP19, ASL, TSSC4, PPP1R18, NSUN5, E4F1, MAP7D1, KIFC3, POLL, FGFR3, PLA2G6, MICALL1, STK25, CCDC88C, EXOC3, PACS2, WDR24, ARHGEF1, PEX16, PRPF40A, GSTP1, AGFG2, TADA2B, ITPK1, SCRN2, ALDH4A1, TRIM49, TOM1, PTPN4, LDAF1, SMC5, RAB4B, SCYL2, TTLL12, FOXN2, YIPF3, MVB12B, TSC22D4, CUL4B, PIEZO1, TLE2, USP53, CACTIN, PC, PTPN21, PRKCD, ZNF500, ERCC2, ASPG, LRP1B, PHKB, IREB2, RABGGTA, MFSD12, CRY2, SLC6A17, CCND3, ESRRA, TMC5, B3GNT8, TMEM65, HSF4, TGIF2, PTPRK, GRK2, TMUB2, PHLDB3, SCYL1, CCDC159, BCL7B, CLDN1, KATNB1, FABP6, PAK4, PCNX3, ARAF, TPR, PNPLA6, HOMER3, ARPC4, RAPGEFL1, CIB1, NCKAP5L, CALHM2, FBXL18, TBC1D25, BET1L, SLC12A4, TUBA4A, BCL9L, COX4I1, GBE1, RRM1, SLC35F6, CAPN1, TADA3, MLST8, ACADS, TRAF2, MTCH1, KRI1, CSNK1E, CBLC, CYB561A3, CLC, FAM199X, TRPS1, NAPEPLD, SPHK1, SUPT5H, ZDHHC8, RTN4RL1, STAB1, USP21, DNAJC5, DCAF4, NOP53, USP20, SLC25A28, TUBA1A, BAP1, TP73, LARP1B, SOCS4, SH3TC1, H2BC4, MYBBP1A, TMEM129, KRABD5, TINCR, TRMT61A, FLOT2, TECR, GLDC, TOP3A, INF2, SYNGR1, GATD1, G6PC3, SHFL, RHOD, MAGI3, TROAP, BMP3, TMEM250, HOGA1, GSN, EPN3, ARL8A, DAB2IP, SCUBE2, CDAN1, MAP2K2, DRAP1, TSPAN14, PLEKHF1, FA2H, ABTB1, CARD10, BNC2, MMS22L, PAICS, LATS2, RXRA, MGAT1, PUSL1, SLC38A1, CRLF1, LMNA, ARHGAP32, TMEM54, DHX29, TMEM200A, CPAMD8, ZMAT5, ZSWIM8, SLC10A3, WDR81, SLC38A10, UHRF2, RRP7A, C19orf25, ACOT7, DDAH1, TEX264, ZC3H3, AKAP17A, HELZ, GDI1, ENAH, IFITM10, BMP1, VPS16, MAGED2, SELENON, HSD17B12, CDK18, CPSF2, CD151, PIH1D1, FAM174C, RLF, MISP, TEAD1, FCSK, BRPF1, SETX, DNER, ACD, NTF4, ATP8B1, KLC4, H2AC20, FAM3A, TPRN, FER, ZNF780B, DAAM1, RNF220, ASCC2, IRF5, NACC1, GPR157, ATP5F1D, MIEN1, MCRIP1, MMP28, IDUA, TXN2, STK38, COASY, SMPD2, MFAP3, C3orf18, ATP13A2, RYR1, TRMT1L, FKBP2, RGS14, ZSCAN2, GUK1, SMPD4, SCMH1, HES2, SSBP3, ELMO3, ZNF316, C11orf24, MAD1L1, RRAS, SORBS3, SEMA4C, ECI1, STX5, LAMTOR1, GNG7, MIB2, TTC13, TOLLIP, SBF1, ZNF668, RABL6, NXN, DUS2, IFT140, GBA2, MAPK8IP1, DPH1, PRMT3, ING5, KIAA0930, TSEN34, TCF25, EPHB6, ELOVL6, PLXNB2, LTBR, ZNF79, B3GNT7, USP11, PES1, PSMD3, ZNF517, KEAP1, EPHA7, PHF14, REV3L, ADAM15, RGS3, PIN1, PTAR1, SELENBP1, CENPB, GTF3C5, CUEDC1, MLLT1, CCDC93, ROR2, CCDC157, GNPTG, ULK1, OGFOD3, ASMTL, GUCD1, PI4KB, FBXL17, MET, RPL18A, TMEM53, COPE, CTNNBIP1, HSPB1, LONP1, DGKZ, SUGP1, PRDX2, PRCC, UBE2G2, POP7, RASA2, YJU2B, PIDD1, NAA35, PIP5K1C, IRF3, MLLT3, ATOSB, NOL3, RAI1, CARD14, THAP4, EVPLL, STAR, PALS1, FAM50A, KCNN4, MOB3C, AIP, ZNF837, LFNG, NDUFB7, PLEKHG3, USF1, TBL3, LDLRAP1, INO80E, CEP97, FBLN2, PTPA, PLOD1, ARF1, PPDPF, ECE1, ARHGAP25, RFC1, SH3BP2, PYROXD2, SCAMP5, ZNF839, DRC12, IGSF9, ARHGEF16, CIC, VPS37B, DHX16, FAAH, RASIP1, RANBP3, STRN, ATP5MC2, FKBP9, USP25, UNC119, CDC27, CNPPD1, CLASRP, LAD1, RPS6KC1, KXD1, PIP4P1, SH3BP5L, BCAT1, TMEM115, EML3, RBMS2, MFN2, TBC1D22A, ANAPC11, CIAO3, PPP1R26, ZNF446, EFR3A, TMEM33, PER1, BCAR1, ZNF106, VASP, TNIP2, KIFC2, STUB1, WASHC1, PKN2, SSR4, PPP2R1A, WDTC1, SGTA, CACFD1, OXSR1, GUCA1B, RPS6KB2, MSRB1, DMXL1, H1-10, SEPTIN5, FOXN1, STX10, SLC35H1, ATP2C1, OPHN1, WDR18, TMEM79, R3HCC1, APPL2, UBALD2, RLIM, SUSD4, ZBTB47, MPPED1, KIRREL3, WBP2, FAHD2A, GNA12, NELFB, TIMM17B, CRNKL1, GADD45GIP1, ROGDI, COPS7A, TMEM45A, YJU2, ATP5MC1, E2F4, PSMC5, SOS1, RHBDD2, RANBP6, PTPRU, S100A11, BRAT1, BAZ2B, PSMA2, GPS1, CEP131, THAP3, PPT2, WNT4, SCARB1, TMEM9, LARGE2, ERCC4, ALDOA, NBAS, ZNF512B, DMD, PAPOLG, PYCARD, CTDP1, TFAP4, PTOV1, GRB7, NECTIN1, ITGB4, ATP6V0E2, STAP2, SGSM3, RIN1, DCAKD, GPRC5C, BORCS8, MAPK8IP3, JADE2, HSPA2, HRAS, DVL1, AIFM2, COMT, PPP6R1, BTBD6, MXD4, DHX15, ATG4D, UBXN1, KYAT1, TIMM44, NT5C, EFNB2, WDR62, SRC, UQCC2, PRMT1, AKR7A2, RASSF7, CLIP2, ZBTB48, RETSAT, NDUFS8, CENPT, KMT2E, TBCB, LY6D, TCTA, YPEL3, PHLDA2, HPS1, N4BP2, TRNP1, DAPK3, ITGB5, TMEM175, KCTD17, CES4A, RNGTT, SGMS2, CDK2AP2, SMARCB1, TNK2, LRIG1, ELOB, ERO1A, STARD10, PNKD, LYPD3, IKBKG, PDRG1, MTX1, THOC2, CNOT10, PSEN2, MST1, CDC42EP4, RPS28, P4HB, PAXX, PHLDA3, STAT5B, HYAL3, NBPF3, ALKBH4, ZNF526, SCAND1, PHF3, HS6ST1, ARAP1, ZNF326, UBL7, PLEKHM1, HINFP, TNPO1, ICE1, SHISA4, AMMECR1, SGF29, ZNF519, ANKRD13D, SLC4A2, ADCY3, SMC6, MYO18A, VPS37C, B3GLCT, TUBB4B, PPP2R5B, WNT9A, RCE1, YBX1, NSMCE1, POLRMT, SYT8, RICTOR, CACNA1H, HMGXB3, RAB40C, TUBG1, TMPRSS3, MKNK2, WNT7A, VOPP1, ZFTRAF1, ARFGEF1, HR, ACAA1, CAPS, DENND1B, CRYBG2, AFMID, DST, SENP7, TJAP1, SLC7A11, SLC66A2, PLA2G4A, GAA, CHTF8, OPLAH, GSDMD, OTUD4, EPHA5, PPFIA2, DDX39A, ZNF350, ALDH3A1, TNFRSF14, SNCG, WDR83, WNT5A, MED24, TIAL1, RALGAPB, PSCA, NR4A1, LY6E, NIBAN2, FBL, PEX39, FAM193B, SCAF1, STIM1, AFAP1L1, CBR1, ST3GAL3, ARHGDIA, INAVA, AP5Z1, ANKK1, TGFBI, NECAB3, KCTD8, PHPT1, TNIP1, TEF, NR1D1, L3MBTL2, SIVA1, H2BC21, CACUL1, DHX34, PIAS4, SERTAD1, AGRN, PDXK, NHERF1, ARHGAP29, RILP, TP53, RBM10, WRAP73, PLEKHG6, CROCC, DEDD2, BGN, N4BP1, RBCK1, GRAMD2A, NME3, GDAP2, WNT3A, CYP26B1, ATF6B, SIRT6, DLL1, UBA6, TP53INP1, ASAP3, RPL3, HSF1, RAPGEF3, TNS3, ADSS1, FAAP24, PDAP1, FLYWCH2, ADGRG1, ALKBH5, CCDC124, ISOC2, BICDL2, KRT15, GRN, POLQ, ANKRD13C, PRKRIP1, PAM, SYTL4, NFKBIB, IFRD1, ADRM1, MECOM, BCO2, ZDHHC12, LRRC40, WNT10A, ANK3, LRRC20, RNH1, TCIRG1, NOS2, DCAF15, IRF2BP1, DOK4, VPS52, DCBLD2, POMGNT2, NEBL, L3MBTL3, SLC1A5, CANT1, ATG2A, TFEB, RASA3, SEPSECS, PHF1, FKBP8, ZNF496, PDE7A, RALGDS, GGT7, STEAP4, VPS13A, CASK, TBC1D2, CORO1B, FCHO2, DNAJC30, PACSIN3, DGCR2, SLC6A9, FADS3, SLC16A11, ADCK5, NR4A2, GRAMD4, CDC34, RPS6KA1, HGS, PHIP, EHF, PLEC

Column: 41598_2017_18480_MOESM3_ESM.xlsx-DEGs_Identified-Unnamed_10
Caption: cut-off of FDR = 0.1. Details of the DEGs can be found in Table **S2**  Table S2
Genes (1931): SGSM2, SLC38A10, TCTA, TMEM120A, POLD2, PPP6R2, ATF6B, CCDC186, TSSC4, OTUD6B, AQR, CST3, POLR2E, RHOT2, ATAD3B, ARHGEF1, ZKSCAN2, PHF14, TMEM250, ALDOA, HYAL3, PGAP6, GPR137, ADRM1, ARFGEF1, RBM38, LRRC14, PALM, OTOP2, HOMER3, AMMECR1, ABLIM2, DHPS, TMED1, ZC3H3, MAP4K2, APPL2, TSPAN15, TAF6, MYO18A, DYNC2I2, NUP133, YIPF3, PHLDA3, RHPN1, MRPL2, AFAP1L1, STARD3, TOM1, RAI1, AKT2, NEURL4, ARPC4, TMEM51, SYTL4, POLL, COPS7A, MAN2A1, C2CD2L, RNF220, RALGPS2, DAAM1, USP19, RHOC, NECAB3, SPRYD3, RALGAPB, ISOC2, COQ4, C19orf53, CENPB, TMEM54, TRIP10, LTBR, SCMH1, EPHX2, PRPF31, INKA1, NOS2, FCSK, ZNF316, PLCD3, EML2, PLXNB3, TBC1D25, HYI, SCRN2, ANAPC11, EFNA1, PRRC1, FAU, SLC16A11, NUDT14, POMT1, SH3GLB1, NFKBIB, RASA2, PER1, GTPBP6, PIK3IP1, NELFA, TADA3, RNASET2, PDZD8, P4HB, MAP2K2, STRN, RNH1, STX4, PPP2R1A, PSEN2, CNOT12, TRAF2, RPUSD1, CRY2, LRRN2, ZNF512B, RIOK3, ST3GAL3, C11orf24, ZBTB7B, ESPN, GJB5, LRP5, TUFM, PAWR, ACD, RASIP1, USP25, SWI5, PCNX4, EME2, SLC8B1, UHRF2, CIZ1, NT5C, KAT5, REV3L, PSKH1, DHRS3, GNAI2, OSBPL5, GPAA1, CLMB, PALS1, HERC4, SEPSECS, ELP5, TRPV4, MICAL1, CPD, TMEM115, RAD18, CTU2, SLC25A39, FOXK2, UBAC1, IREB2, SLC7A5, KIRREL3, ST14, SH2B1, USP20, PNPLA6, TFAP4, NBL1, DDRGK1, MPZL3, DUS2, CRELD1, PAPOLG, FBN2, FCHO2, SLC39A6, NUDT1, POLR2L, AHDC1, MVB12B, DENND6B, PRMT3, ARAF, SNX8, SSR4, B4GALNT3, TRIOBP, GNG7, DLX3, CACFD1, PSMC5, GRB7, SPSB2, HSPB1, STXBP5, MIEN1, GALE, TBKBP1, KIFC2, PTP4A1, ATP2C1, PEX6, TCF25, CASK, SACK1F, NSUN5, CCDC24, MLST8, PTGS2, SOX12, RPLP1, MAP7D1, CTNNBIP1, MRPL4, RNF121, RBM42, MISP, ZFX, DMTN, CEP97, FPGS, DCAF4, UQCC2, CDK18, PTPRS, TAPBPL, FBXL19, ABCA12, USP47, KIAA0930, RIMOC1, SDC3, MRTFA, ARL8A, LPIN3, SEMA4B, PRKD2, ZNF385A, RRM1, YBX1, DNER, TNS3, LLGL1, B3GALT4, RXRB, PHLDB3, ZNF428, SENP7, PLEKHG6, KCNB2, GPR108, SCAND1, GSTP1, PRADC1, AIFM2, ZDHHC1, HSPA4, USH1G, SNCG, FHIP2B, CARD19, TXN2, HSPA4L, RPS28, TKFC, SPIRE2, PITPNM1, CNKSR1, DRC12, WDR83, LGALS9B, PTPRK, POMGNT1, C1orf159, BOC, NHERF1, PUS1, EPHB6, CNNM3, EFR3A, SAMD3, PYCARD, TSC22D4, TBX6, NME3, NECTIN1, ZBTB48, PPCDC, CARD14, TRIM47, CARS2, POLRMT, TOP3A, FBXW4, OGDHL, FAAP100, BORCS6, TNFSF12, PRSS8, PTK6, PLA2G15, LY6K, TAFA2, DNAJC13, GNA12, ZFP64, CHPF, GSDMD, CLDN23, ENAH, SACK1G, KIF22, PCDH19, SYNGR2, STAP2, ING5, SLC48A1, STX10, GPC1, U2AF2, SCAP, RTL8C, RGS12, EPM2AIP1, THAP7, NXN, ST6GALNAC4, TMEM184B, TADA2B, PGGT1B, PLBD2, PLA2G6, BMP1, RAPGEF3, PLLP, IFRD1, PISD, CAMSAP3, KDM6A, GRN, RPLP2, NR4A2, TELO2, ZDHHC12, IFI27L1, KIAA0513, ARHGAP27, RPL3, ZNF526, RBMS2, NINJ1, TET2, SCO2, NELFB, PLD3, TMEM134, DDAH1, PGLS, VMAC, AUP1, FAM181B, EVPL, PHF3, BLOC1S6, LMNTD2, CDC27, ARAP1, CCDC102A, ICE1, VPS28, TRPS1, SEMA3F, KXD1, CCNQ, ACAA1, CYB561A3, ADAM15, IRF2BP1, NT5DC2, TRPV6, DGKQ, QRFP, EFNB1, FIBP, CTDSP1, JMJD6, ZNF446, BGN, RAB11FIP3, DRAP1, ZFTRAF1, STK11, KLHL17, GIT1, FBLN2, AVL9, ALKBH4, ZNHIT6, LPAR2, PLOD1, ZNF345, NBPF3, AKT1, RAPGEF5, EVL, TJP3, LAMTOR1, RAB17, DCAKD, SSH3, CFAP69, ASPSCR1, ITGA3, TP53INP1, ATOSB, BAZ2B, EHF, ATP11B, RPL18A, PNPLA7, PRCC, CDC25B, UCKL1, PARP10, TGM1, ESRRA, TBL3, AFF4, ACSF2, HECTD1, DTX2, HELZ, SCUBE2, BCAM, RASAL2, NSMCE3, HYCC2, CARHSP1, CAMKK1, LMNB2, TRA2B, MYSM1, GSN, AKT1S1, PLEC, NTF4, TRNP1, NIBAN2, TIMM17B, TFPT, RRAS, QRICH2, SFN, JMJD8, RRP9, FAAP24, DUS3L, HSD11B1L, WDTC1, FSTL3, CCDC92, FGFR3, PLA2G4F, PLA2G4A, ASCC3, CNN2, KRABD3, CLC, TRMT61A, TARS2, PDS5B, PPP1R9B, NDUFV1, CFLAR, NOC3L, LYPLA2, SHISA4, ZNF324B, KDM8, CRNKL1, RALGDS, MET, SYNGR1, RTN4R, MARK1, ARHGEF16, TSPAN17, ZNF513, INTS1, USP21, LPIN2, SPHK1, ERGIC2, VEGFB, CD151, PHPT1, INTS11, MCRS1, FBLN1, RHOD, FAAH, GMPR, NOTCH1, CDK9, RXRA, LRIG1, VPS51, ZSCAN2, CACUL1, TRIP6, MST1, LRRC20, PUSL1, CISH, MBD3, PKP3, MAP1S, DHX29, SELENBP1, SPATA2, NOAZFP, AP1M2, MOB3C, TMCO4, PRKAR1B, SMC6, GDPD2, GPKOW, ATP5MC2, STEAP4, AURKAIP1, KRT15, ARAP2, GAS6, WNT7A, SPPL2B, ZC3H7B, DTX3, BAZ1A, SCARB1, CSNK1G2, LIG4, ARRDC1, ZNF837, SNX13, MAP2K7, EPHA5, PLXNB1, RPS19BP1, CPLANE2, CSRNP1, MT1X, MCRIP1, RUSF1, NAA38, PRMT1, RHOBTB2, CYB5R3, ASMTL, FOXRED1, CHTF8, USF2, UQCRC1, CCM2, TMEM94, GDAP2, FAM199X, ACOT7, TMEM45A, BRMS1, CROCC, FKRP, EVA1C, TBC1D13, AGRN, ARFGAP2, NISCH, MDFIC, HDAC5, DNAJA3, HPS1, ABCB8, DHX16, NACC1, KRABD5, DOP1A, FA2H, CDC34, TMEM200A, LARGE2, IDUA, POFUT2, TSPAN14, INF2, COL18A1, IMPDH1, KRI1, ARL4D, BAX, PI4KB, OSGIN1, IPO13, SMPD4, ALDH3A1, EIF3K, PRKRIP1, TSEN34, FBXW5, CHLSN, COMT, STAR, MAN2C1, SERF2, GPRC5B, CTSD, NR1H3, ANKK1, NUDT8, UBTD1, VASP, HYAL2, NOL3, B3GLCT, E2F4, CSNK1E, SQSTM1, PLS1, COL4A6, ETV4, VPS9D1, POMGNT2, MPND, TJAP1, DDAH2, KLF8, FDXR, SRF, DDX10, MMP28, TLE2, PIAS4, PLCB3, TMEM65, CAMSAP2, RCE1, ZMYND19, S100A11, ISG15, LARP1B, C1orf35, PLEKHN1, RGS14, RGL2, FBXO44, PPP4R3A, E4F1, TEAD3, LIG1, GBA2, NTMT1, ZNF768, THEM6, LRRC40, BRCA1, KCNN4, TNK2, NKIRAS2, PUF60, ZFYVE19, VIRMA, ZBTB47, KRT78, PMM1, SYT8, FBXL17, GRK2, TTLL12, GLDC, DXO, LIMK1, B3GAT3, XPO1, SERPINB5, OTUB1, TSLIG3C, GMPPB, REPS2, PKD1, UBXN6, CBX2, C1RL, ZNF496, OTUD4, CASKIN2, STAT5A, APRT, GSK3A, TLE5, SREBF1, TMEM259, ERCC4, SERPINB13, HIP1R, ZNF100, ANKRD13D, TGS1, CCDC157, TENT5A, PPP1R35, ZNF519, CNNM4, EHMT2, POF1B, C12orf57, FAM3A, CSNK1D, HES5, NGFR, DAPK3, FCGRT, TMEM135, ANKRD13C, RETSAT, N4BP2, GNA15, SCYL2, VPS37C, RIF1, SLC25A11, TBC1D9B, ARHGEF10L, CSK, ZYX, PTK2B, STK40, BMP7, PRICKLE3, EPHA1, BTBD6, CHMP1A, IGSF9, MPPED1, ELOVL6, USP53, RPS6KC1, SLC6A9, SULT1B1, MRPS2, TAB3, PACS2, EYA3, IDH3G, LY6D, PPP1R12C, SOS1, TPP2, ZBTB17, SUN2, ZNF79, CYP26B1, ARL2, BET1L, MSLN, WRAP73, DHX15, SHFL, RIC8A, TOR2A, EPHB3, DST, TMEM161A, SLC38A1, EPS8L1, KMT2E, PAXX, SLC35C1, C1orf226, PTPA, GPD2, TPR, TUBA4A, CLUH, WDR1, ABL2, GGA1, RSPH1, MAP3K11, H2BC21, PSMD3, DPP9, ITPR2, SLC66A2, MAP3K14, GHDC, DEF6, TMEM9, IKBKG, WDR81, CPOX, TP53, MIA3, CPTP, NAA25, CLPTM1, MEPCE, SLC25A6, PSCA, EVPLL, ZNF283, ERBB4, ZNF517, TOMM70, PDZK1, TUBGCP2, SHANK3, ZNF106, GRK6, ZNF76, HMGXB3, CALML3, BICDL2, ZNF653, ITGB5, GTPBP1, IFRD2, IFI35, TROAP, ATP2B1, ARHGDIA, RABGAP1L, SRC, ARSA, NUPR1, TMOD3, ASCL2, PRKCD, LZTS2, H1-4, STXBP2, COQ8B, NPLOC4, HDAC7, NPRL3, CYP2S1, SMPD2, ZNF668, P2RY1, FAM234A, ATG2A, TMEM129, CRTC2, SECISBP2L, MFAP3, HAGH, DAGLA, ALKBH5, SETX, G6PD, RABL6, NMRAL1, HDAC6, BCLAF1, H6PD, THOC2, ZMYM4, NR1D1, ALDH16A1, TMEM175, TTC7A, EXTL3, PEX16, SNAPC2, CSTPP1, INO80E, ZNF687, ZFAND2B, AP1G1, ERBB2, GUCA1B, INSYN1, VAV2, PHRF1, EPHA7, FBL, HNRNPL, ABHD8, ELF1, BCAR1, GPS1, NAA35, MXD4, TLE6, DDX39A, PQBP1, PPM1M, CCAR1, SELENOM, ZNF710, CTSF, MANBAL, PIK3C3, TMEM222, SSU72, BORCS8, AGAP3, DMXL1, DCAF15, PES1, KLC4, TEF, LATS1, UBR2, FAT3, HS6ST1, SORBS3, ZMAT5, AKR7A2, PRKCZ, RNPEPL1, TENT5B, IRF3, ACADS, ACADSB, RPL10, SETBP1, LSM7, DGAT1, CDC42BPG, TANGO2, PMVK, ANK3, SZRD1, SHARPIN, TOLLIP, GTF3C5, QPCTL, SGMS2, MRPS18B, MMS22L, YPEL3, DICER1, BST1, CYTH2, MSRB1, TRAFD1, NAA10, ADAP1, SLC35A3, EEA1, RNF126, CACNG4, CES4A, RAPGEFL1, CD99L2, PDXK, ASL, NR4A1, KYAT1, GAB1, TRIP12, ROR2, GRAMD2A, PPP4C, LDLRAP1, G6PC3, FZR1, PDRG1, DGCR2, RFXANK, AFMID, HDAC11, COX4I1, NOC2L, ZNF362, TMC4, RPL36, SLC1A5, IL22RA1, USO1, OPLAH, MROH6, UBALD2, TDG, METTL27, ELOB, PHF20L1, SCAMP4, ITPKC, GNPTG, TPRN, GBE1, CCDC85B, SPINT1, ABHD17A, CAMK4, PHIP, BRI3, CCHCR1, PNPLA2, GCDH, TIGD5, PFKFB3, SELENON, LRPAP1, TTC13, NUMA1, REX1BD, MMP14, PTK7, PNKD, CAPN1, LCAT, RCCD1, CCDC93, AGPAT1, PCIF1, CPAMD8, DNAJC17, LSM10, SH3TC1, CPSF1, FKBP8, DNAJC30, PDAP1, CBR1, USP11, SIPA1L1, IDE, MGAT1, NTHL1, UBA6, PDK2, STAB1, BRAT1, ABCA3, RPS6KB2, MTCH1, SGSM3, PTPRN2, ATP5MC1, RELA, WRAP53, PPP1R37, CRLF1, CDIP1, COPE, PIH1D1, PPP5C, KLHL21, GUK1, SNN, CDAN1, NAPA, TP73, TMUB2, ID3, SLC68A1, DENND1B, MCTP2, HOGA1, NSD1, CANT1, TBC1D22A, ASTN2, KCTD8, CLCN7, AGPAT2, POLQ, HES2, PHF7, RAB11FIP4, STK25, LAD1, RPS5, TRAP1, NAPEPLD, TBC1D2, AKAP8L, EPN3, NCOA3, MPP1, WDR11, NFKBID, XYLT2, CD2BP2, CDC5L, SH3GL1, DHRS1, LMNA, FBXO6, FUZ, TRADD, ITGB4, DBP, CCDC22, CARD10, ZNF839, AXIN1, LMAN2, USP38, MAPK8IP3, CTBP1, BHLHE40, RAB1B, ARHGAP31, SYTL1, NUFIP2, PKN2, FAM135A, LETM1, ADGRG1, RPS6KA4, RTN4RL1, RYR1, PAQR7, LLGL2, HMG20B, SSBP3, AFG2A, PCBP4, WDR62, EML3, FAM174C, MAD1L1, SLC7A11, PHF1, RRP7A, DCBLD2, NAB2, RAB4B, WASHC1, ERCC1, CUL4B, ADSS1, MAU2, TMTC3, POP7, RBCK1, GPR157, ZNF500, SNRNP70, TRAF7, PANK4, LMAN2L, WDR18, COASY, MAP3K6, FAHD2A, L3MBTL3, DMD, DDX46, FIGNL1, RPL8, AP4E1, TNIP2, NICN1, FAM43A, LEO1, RICTOR, NUBP2, MED15, VPS16, RGS3, ECPAS, PC, PTPN21, CYC1, FKBP9, TFEB, N4BP1, STK4, PPP1R26, SRPK2, DPP7, TUBA1A, TMEM79, DALRD3, NCBP1, PCED1A, TCIRG1, GUCD1, SLC6A17, HNRNPU, TOMM40, VPS50, EPRS1, MKNK2, PLCD1, GMPPA, PIEZO1, DUSP7, SEMA4C, WDR45, RAB40C, ZBED6, PIP4P1, GALNT7, NOP53, DSE, RFNG, CEP131, REEP6, PAICS, PIDD1, ASAP3, SCARA5, ARHGAP32, GRAMD4, C2CD5, FKBP2, CDC42EP4, PLEKHM1, PTPRU, DHX58, EPHX1, CIAO3, IRF5, ATP13A2, SLC4A2, RHOG, GSTZ1, PIN1, ARHGEF17, DLG5, SRM, SUPT16H, ECI1, TGIF2, CDK2AP2, DVL2, APOBEC3B, THAP4, GPR153, SOCS4, AKNA, DNAJC4, ROGDI, FSCN1, SPTBN2, TAF6L, FAM50A, UNC119, ZSWIM8, SLC12A9, KEAP1, KATNB1, SMC5, WNT10A, GFER, PLAU, CCNH, RFLNA, CCS, BTBD2, PYROXD2, RASSF7, CCDC137, SAMD8, GADD45GIP1, USP8, FRK, GAA, CRY1, ARHGAP29, STAG1, GET3, RHBDF1, DAB2IP, PHKB, THRA, WWC2, DGLUCY, ADGRG7, HSPA2, HMGA1, R3HCC1, SERTAD1, RUVBL2, NEK8, KIFC3, LAMA5, TSKU, SUGT1, BAIAP2, CCDC88C, CPSF4, PSMG3, MYBBP1A, SLC10A3, AP3B1, WNT9A, PLXNB2, PRKCSH, QTRT1, TMC5, CLIP2, CLIP1, ACO2, LMF2, BSG, DBN1, TMEM33, HR, TNFRSF14, COL25A1, PSMB10, KMT5C, TNIP1, STIM1, CDC42EP1, DNAJB2, CLTB, EPHB4, KCTD17, PLPPR2, MED24, GTF2F1, ADCK5, INAVA, SLK, WNT4, SCAF1, MIOS, UBE2S, ABTB1, FAM53B, TBC1D17, RAP1GAP, MICALL2, P3H2, CBX7, PPARD, SLC25A42, MON1A, ZNF175, RPS16, TRMT1, TBCB, DEDD2, DGKZ, MICOS13, STAT6, HSD17B12, DVL1, OSBPL3, CRYBG2, HINFP, NDUFB7, PTPRC, TRMT2A, MYG1, ABHD6, CUEDC1, TRMT1L, ZNF219, NAT9, CALHM2, RABGGTA, FLOT2, HEATR5A, ZNF780B, FLYWCH1, TMC6, METTL26, PLEKHG5, HSF4, NEDD1, OGFOD3, TNPO1, SMARCB1, PRDX2, D2HGDH, RNFT1, UBXN1, DDX18, VPS13A, DNAJC5, ARF1, NFE2L1, CFAP410, WNT5B, PPIF, B3GNT8, E2F2, FARSA, VPS37B, B3GNT7, CD81, ARHGAP23, CAPG, CAPRIN1, PTEN, CORO1B, RARA, MICALL1, CLU, MLPH, BSPRY, SCRIB, GPRIN2, RASA3, CAPS, ARFGAP1, MECOM, PTPRZ1, SLC39A13, ZNF414, CENPT, BCAT1, ETS1, XKR4, MRC2, DPH1, ANAPC2, SLC2A5, SIRT6, FABP6, LONP1, BRPF1, MAFK, COG5, ASCC2, WDR24, STRN4, BCAT2, PPFIA2, SCAMP5, LRRC8A, MRPL55, LFNG, AAMP, CLASRP, TMEM63B, PHLDB1, ATP6V0E2, HPCAL1, DDX21, SMIM29, ACOX2, OGFR, BCL9L, PSMA2, PRKCI, SCARA3, CCDC159, CC2D1A, ZNF865, BNC2, ZNF384, C14orf93, ALYREF, RAD23A, NUDT16L1, SLMAP, MIB2, GATD1, ULK3, DNM2, ITPK1, NCS1, CAVIN1, LDAF1, C3orf18, ZDHHC8, VPS52, LGR6, ARHGAP42, NPDC1, CBY1, C19orf25, MIIP, MYL6B, KIF26A, POLM, GAS2L1, GDI1, TIMM44, SLC52A2, DHX34, MOGS, GIPC1, TRIM44, NBAS, GMIP, TSPOAP1, VOPP1, RPL28, TGFBI, UBL7, H2AC20, AFAP1L2, ANKRD26, ZNF222, DOK4, USF1, FOXN1, ATP6V0B, SH3GLB2, JAG2, FBXO27, SLC26A6, HSF1, XAB2, ZFYVE27, CLDN1, POLD4, UBALD1, TMEM53, PAK4, PYM1, ZFYVE16, PTOV1, MGMT, SPATA20, MOB3A, SLC5A3, NDUFS8, YIF1B, NCOR2, SUV39H1, RASGRF1, GLYCTK, TIMP1, TYSND1, PDE7A, VIPR1, ZNF335, FER, PRPF40A, GPRC5C, SLITRK6, RAB30, SCAMP2, LYPD3, DCXR, SBNO2, CDKAL1, DDX56, EIF3G, PHLDA2, GRIPAP1, SGTA, HS3ST6, ZNF638, AKAP9, UBE2G2, RLIM, SPOUT1, ZNF598, SEC24A, ZNF614, ULK1, MRPL20, SUPT5H, YJU2, AAMDC, RHBDD2, LTV1, STUB1, WBP2, IPO7, FTL, RFC1, L3MBTL2, PWWP2B, CDIPT, ZBTB45, GPX1, FASTK, BCO2, WNT5A, PPT2, DDX54, RRP1, TKT, FBXL15, RPS6KA1, ARHGAP25, EEF1D, TPRG1L, MZT2A, LRFN4, LDB1, GTF2IRD1, FAM193B, PIP5K1C, TMEM184A, ARHGEF12, RNF187, ERCC6L, PLEKHM2, MAGED2, SUSD4, MUS81, CEBPA, RLF, TRAPPC6A, SIVA1, NAA15, BBLN, PEX39, MROH1, CCND3, H1-10, PGAP3, SH3BP1, SOCS6, DMWD, GGT7, PPP2R5B, ZBTB7C, ATG4D, ALDH4A1, BCR, JDP2, ABCD1, SERPINH1, SOS2, EDF1, SUGP1, SPINDOC, MAPK8IP1, ASPG, LATS2, FASTKD4, HDAC2, CBR4, GPATCH3, CNPPD1, SCAMP3, GRHPR, EXOSC4, ABCA2, ZNF213, RBM10, NAPRT, MLLT1, NSMCE1, STX5, NKPD1, SPAG7, EFS, SLC12A7, ERO1A, ERCC2, CCDC124, ASAP1, EFNB2, AGBL5, CACTIN, HDIP1, PPIP5K2, PACSIN3, SIRT7, STAT5B, PPP6R1, PTAR1, FURIN, JUP, RABEP2, METTL25B, GRINA, CHST3, STK17B, FAM219A, MRPS30, CALCOCO1, ORC4, FBXO31, TEX264, AIP, MVP, ACTR2, VARS2, BMP3, CORO7, FADS3, CDK16, TECPR1, FES, ELL, SIX5, JUNB, YJU2B, CTDP1, TFRC, SLC12A4, DRC4, RNGTT, TUBB4B, FCHSD1, STK11IP, PTPN4, HOOK1, MOSPD3, ZDHHC18, IER5L, ELOF1, ATP6V1B2, ADCY3, HCFC1R1, CHID1, PRMT2IP, GJB3, SGF29, HOOK2, RYR2, PCNX3, DMXL2, RHBDF2, JADE2, PPP1R18, FAM171A1, GOLGA4, YIPF2, KIF2A, GPER1, RTKN, NFATC4, MAPK11, MAGI3, CIC, SLC61A1, MFSD2A, IKZF2, FBXL18, TINCR, CTR9, FZD1, PAM, RARG, RAB35, RIN1, FOXN2, MED16, GCAT, DUS1L, MAFG, TSPAN9, TRABD, CCAR2, CNOT10, CBLC, ZSCAN18, NADSYN1, TBC1D12, ACAP3, TECR, SLC27A1, ZBTB22, NEBL, NCKAP5L, ZER1, PRSS36, GOLGB1, SH3BP2, TBC1D16, PLD2, CLCN2, CENPC, SRRT, MTMR10, SOX15, TCEA2, RILP, OXSR1, SELENOO, AKAP17A, AASDH, LRRK2, KAT8, ELMO3, ZC3H7A, H2AC21, SLC35F6, GNB2, SHC1, MAP4K5, MAD2L2, STK38, SMC3, HELZ2, MAF1, CAPNS1, ZNF326, PFKL, LY6E, GNA11, ETNK2, GAMT, CCDC6, HSPA1A, MGAT4B, BRCA2, THAP3, WFS1, ADGRG6, CIB1, POR, MOSPD2, ATP5F1D, SLC35H1, RNF40, SDF4, KIAA2013, ZNF350, AP1B1, MSANTD2, B4GALT7, RANBP3, ENDOV, RBM23, TUBG1, LMF1, IGF2BP3, NDUFS7, SLC2A1, KLF3, PLXNA1, ZNF431, TNKS2, COX8A, C11orf68, LIN7B, ADISSP, SLC25A28, MFN2, KANSL1L, TMPRSS3, EXOC3, DNAL4, MLLT6, DDR1, PRPF40B, SBF1, ESS2, CEP170B, ECSIT, PTPN13, LMBR1, SLC35A4, LRP1B, CDC37, ATP8B1, PICK1, FBXO2, PYCR3, MFSD12, REXO1, ZNF780A, BCL7B, IARS1, CYP2W1, HGS, SENP1, MTX1, MOB2, CEP162, SLC2A4RG, ALKBH7, PPP1R14B, DPM3, TRIM49, ZNF574, SART1, MIGA2, DCPS, DHX57, NDUFA3, HSPH1, ACTR1A, EDA, CACNA1H, OBSL1, CCDC12, HEXIM2, RPS15, SCYL1, EVI5L, PPDPF, NRG2, SMARCAD1, BAP1, RNF31, RPL35, DPP8, IFITM10, HRAS, MSN, WNT3A, MLLT3, CPSF2, RHOV, FAM89B, OPHN1, NBN, VGLL3, DLL1, UNC45A, GRIA4, ZNF358, SH3BP5L, AP5Z1, NR1H2, FLYWCH2, R3HDM4, DOLPP1, TIAL1, MORC3, BOK, RANBP6, C15orf62, AGFG2, ZNF408, TASOR, STIM2, PLEKHG3, CCND2, IFT140, STARD10, ECE1, IP6K2, SLC6A14, EPS8L2, RNF215, RGMA, PTPN11, PLEKHF1, TEAD1, ARHGEF19, TIMM13, BRF1, DMAC2
